Gene lists read by software from the paper's tables and supplementary files (Rummagene). Names were converted to human gene symbols, whatever the organism studied; row order is not kept.

Genes (8): EP300, HMGB1, BMP2, FADD, ATG7, CCR2, SOX6, GRIN2D
Column: etm-22-03-10350.nxml--Target
Caption: stages: Pri-miR-129 (the non-coding primary transcript of the miR-129 gene transcribed by RNA polymerase **II**)  Targets of microRNA-129 in non-cancerous diseasesATG7HMGB1GRIN2DNEAT1c-FosCasp6CCR2Sp1FADDBMP2Beclin-1EP300SOX6

Paper: PMC8290460
